Source: Rummagene, which extracts columns of genes from supplementary tables. Genes are given as human symbols even where the study used another organism, and not in the table's order.

Genes (162): AARS1, ACTN4, AGPS, AHSA1, ALCAM, ALDH1L2, ANAPC1, AP2M1, ASNS, AXL, BCAT1, BIN1, BZW2, CAD, CANX, CCT3, CCT6A, CITED2, CNN3, COL6A3, CRLS1, CSE1L, DDAH1, DDX21, DHCR24, DHX9, DLC1, DNMT1, DYSF, EIF3B, EIF4G1, EMILIN2, EPRS1, EPS8L2, ERBIN, FAM120A, FASN, FLNA, FLNC, G6PD, GARS1, GART, GCN1, GFRA1, GPT2, GTF3C1, HCFC1, HEATR1, HNRNPA3, HSP90AA1, HSP90AB1, HSPA4, HSPA8, HSPA9, HSPD1, HSPH1, IARS1, IFFO2, IGFBP4, INHBB, IPO5, IRAK1, ITGA3, JDP2, KHSRP, KIF20A, L2HGDH, LARP1, LARS1, LBR, LMNB2, LRPPRC, LRRN4, LTBP2, MAL2, MAP3K21, MARS1, MATR3, MBP, MCM3, MTARC1, MTHFD1, MTOR, MYBBP1A, MYBL2, NAA50, NARS1, NDST1, NES, NOLC1, NOP56, NR2F2, NUCKS1, NUCLEOLIN, PAPOLA, PAPPA2, PDCD11, PEG10, PHGDH, PLCB4, PLK2, PLXNA4, POLR1A, POLR1B, PPDPF, PPME1, PRKDC, PSAT1, PTDSS1, PTGES3, PTPN13, PYGL, RAD23B, RHOB, RPL22L1, RRP1B, RRP9, SARS1, SCRIB, SDC2, SEMA6A, SET, SIGMAR1, SLC16A9, SLC1A5, SLC20A1, SLC26A2, SLC3A2, SLC6A9, SLC7A11, SLC7A5, SNRNP200, SPTBN2, SRM, STARD7, STIP1, TBC1D16, TBL1X, TCOF1, TCP1, TENM3, TGFB2, TGFBRAP1, THBS1, TLCD4, TLN2, TMED5, TNPO1, TONSL, TPM3, TRMT1, TSEN15, TSN, TSPAN2, TTL, UACA, UTP20, UTP4, VARS1, VGF, WDR3, YARS1
Column: jci-134-171294-s017.xlsx-Genes_increased_in_Low_L-2HG-id

Genes (159): AARS1, ACACA, ACTN4, AGPS, AHSA1, ALCAM, ALDH1L2, ANAPC1, AP2M1, ASNS, AXL, BCAT1, BIN1, BZW2, CAD, CANX, CCT3, CCT6A, CITED2, CNN3, COL6A3, CRLS1, CSE1L, DDAH1, DDX21, DHCR24, DHX9, DLC1, DNMT1, DYSF, EIF3B, EIF4G1, EMILIN2, EPRS1, EPS8L2, ERBIN, FAM120A, FASN, FLNA, FLNC, G6PD, GART, GCN1, GFRA1, GPT2, GTF3C1, HCFC1, HEATR1, HNRNPA3, HSP90AA1, HSP90AB1, HSPA4, HSPA8, HSPA9, HSPD1, HSPH1, IARS1, IFFO2, IGFBP4, INHBB, IPO5, IRAK1, ITGA3, JDP2, KHSRP, KIF20A, L2HGDH, LARP1, LARS1, LBR, LMNB2, LRPPRC, LRRN4, LTBP2, MAL2, MAP3K21, MATR3, MBP, MCM3, MTHFD1, MTOR, MYBBP1A, MYBL2, NAA50, NARS1, NDST1, NES, NOLC1, NOP56, NR2F2, NUCKS1, NUCLEOLIN, PAPOLA, PAPPA2, PDCD11, PEG10, PHGDH, PLCB4, PLK2, PLXNA4, POLR1A, POLR1B, PPDPF, PPME1, PRKDC, PSAT1, PTDSS1, PTGES3, PTPN13, PYGL, RAD23B, RHOB, RPL22L1, RRP1B, RRP9, SCRIB, SDC2, SEMA6A, SET, SIGMAR1, SLC16A9, SLC1A5, SLC20A1, SLC26A2, SLC3A2, SLC6A9, SLC7A11, SLC7A5, SNRNP200, SPTBN2, SRM, STARD7, STIP1, TBC1D16, TBL1X, TCOF1, TCP1, TENM3, TGFB2, TGFBRAP1, THBS1, TLCD4, TLN2, TMED5, TNPO1, TONSL, TPM3, TRMT1, TSEN15, TSN, TSPAN2, TTL, UACA, UTP20, UTP4, VARS1, VGF, WDR3, YARS1
Column: jci-134-171294-s017.xlsx-Genes_increased_in_Low_L-2HG-gene

Genes (360): A4GALT, ABCC3, ABI3BP, ABTB2, ACO1, ACP5, ADAM8, ADAMTS10, ADAMTS9, ADGRB2, ADM, AHR, AKAP12, AKR1B1, AKR1C3, ALOX5AP, ALS2CL, AMIGO2, AMPD3, ANKZF1, ANO9, ANXA4, APLP2, ARLN, ARRDC2, ASS1, ATP2B1, B2M, BBLN, BDKRB2, BHLHE41, BIRC3, BMF, BNIP3, BNIP3L, BRK1, BTG1, BTN2A2, C11orf96, C1QTNF1, C1R, C1S, C3, C5orf15, CA12, CA2, CA9, CALM1, CCBE1, CCL2, CCNG2, CD44, CD59, CD63, CD82, CDCP1, CDK18, CDKN1A, CEBPB, CEBPD, CHRNB1, CHST2, CLDN1, CLDN4, CLEC4E, CLIP2, CLK1, COL1A1, COL4A1, COL4A2, COL5A3, COL6A1, COL6A2, COL7A1, COL8A1, COXFA4L2, COXFA4L3, CP, CRIP2, CSF1, CSF2, CTHRC1, CTSB, CTSD, CTSS, CXCL1, CXCL12, CXCL2, CXCL5, CXCL6, CXCL8, CXCR4, CYBA, CYP1B1, DDIT4, DEPP1, DGKI, DHRS3, DNAJB2, DPP4, DRAM1, DSE, DTX2, DUSP1, EBI3, ECE1, EFEMP2, EFNA1, EFNB1, EGFL7, ELF3, ENO2, ERO1A, FABP6, FCAMR, FEZ1, FGF18, FKBP10, FN1, FNDC3B, FOXO1, FUCA1, FZD1, FZD8, G0S2, GBP1, GBP2, GDF15, GDNF, GGT1, GJB2, GNAI2, GPR68, GRB10, GREM1, GSDME, HILPDA, HIVEP2, HLA-A, HLA-B, HLA-C, HLA-E, HTRA1, ICAM1, ICAM5, IER3, IFI27, IFI6, IFNAR2, IFNGR2, IGFBP3, IL1R1, IL32, IL4I1, IL6, IL7R, INAVA, INHBA, INSIG2, IRAK2, IRF1, IRF7, ISM1, ITGB8, ITM2B, JAK3, JCAD, JUP, KHDRBS3, KIAA1217, LAMB3, LAMC2, LAPTM5, LCN2, LGALS1, LGALS3, LIPG, LITAF, LOX, LOXL1, LOXL2, LPXN, LRIG1, LRP10, LRRC15, LTBP1, LTBP4, LUM, MAF, MAGED2, MAL, MAML2, MAN2B1, MAP3K8, MEOX2, MGLL, MME, MMP14, MMP2, MMP9, MRC2, MSC, MTMR11, MTSS1, MVD, MVP, N4BP3, NCALD, NEURL3, NFKB1, NFKB2, NFKBIA, NFKBID, NFKBIZ, NID2, NOP53, NR4A3, NRN1, NRP2, NTN1, OAF, OPTN, P2RX4, P4HA2, P4HB, PAG1, PAX8, PBX4, PDZK1IP1, PFKL, PIK3CD, PKN1, PLAT, PLAU, PLD1, PLEKHA1, PLOD2, PLPP3, PLSCR1, PNRC1, POFUT4, POU2F2, PPIF, PPP1R15A, PPP1R1A, PPP1R3B, PRDX5, PRKAG2, PSAP, PTGER2, PTGES, PTGS1, PTGS2, PTX3, PXDN, QPCT, QSOX1, RAB15, RABAC1, RARRES1, RARRES2, RASGRP1, RASSF4, RELB, RGS16, RIPK2, RNF144B, RNF24, RPL13, RPL13A, RPL21, RPS20, RPS9, RRAD, RRAGA, RRAS, RTN4RL2, S100A6, SAA1, SAA2, SAT1, SDC4, SDCBP, SEMA3C, SERPINA1, SERPINB7, SERPINE2, SGPP2, SHOX2, SIGLEC15, SIRPB1, SLAMF8, SLC11A2, SLC1A3, SLC25A37, SLC2A6, SLC39A14, SLC41A2, SLC43A2, SLC7A7, SLCO2B1, SLCO4A1, SLFN5, SMAD3, SMOX, SNX10, SPINT1, SPP1, SRC, SRGN, SRSF5, ST3GAL1, STARD10, STAT5A, STAT6, STC1, SUSD6, SYNPO, TAGLN2, TAPBP, TCEAL9, TFPI2, TGFBI, THBS2, TIFA, TJP2, TMEM132A, TMEM44, TMPRSS2, TMSB10, TNF, TNFAIP2, TNFAIP3, TNFAIP8, TNFRSF10B, TNFRSF11B, TNFRSF14, TNFSF10, TNIP1, TNS1, TPCN1, TPI1, TRAF1, TRIB1, TSKU, TUBA1A, UNC13A, UNC5B, VCAM1, VIM, VNN1, WNT10A, WNT5A, WSB1, WTAP, ZC3H12A, ZEB2, ZFP36, ZMIZ2, ZNF318
Column: jci-134-171294-s017.xlsx-Genes_decreased_in_low_L-2HG-id

Genes (364): A4GALT, ABCC3, ABI3BP, ABTB2, ACO1, ACP5, ADAM8, ADAMTS10, ADAMTS9, ADGRB2, ADM, AHR, AKAP12, AKR1B1, AKR1C3, ALOX5AP, ALS2CL, AMIGO2, AMPD3, ANKZF1, ANO9, ANXA4, APLP2, ARLN, ARRDC2, ASS1, ATP2B1, B2M, BBLN, BDKRB2, BHLHE41, BIRC3, BMF, BNIP3, BNIP3L, BRK1, BTG1, BTN2A2, C11orf96, C1QTNF1, C1R, C1S, C3, C5orf15, CA12, CA2, CA9, CALM1, CCBE1, CCL2, CCNG2, CD44, CD59, CD63, CD82, CDCP1, CDK18, CDKN1A, CEBPB, CEBPD, CHRNB1, CHST2, CLDN1, CLDN4, CLEC4E, CLIP2, CLK1, COL1A1, COL4A1, COL4A2, COL5A3, COL6A1, COL6A2, COL7A1, COL8A1, COXFA4L2, COXFA4L3, CP, CRIP2, CSF1, CSF2, CTHRC1, CTSB, CTSD, CTSS, CXCL1, CXCL12, CXCL2, CXCL5, CXCL6, CXCL8, CXCR4, CYBA, CYP1B1, DDIT4, DEPP1, DGKI, DHRS3, DNAJB2, DPP4, DRAM1, DSE, DTX2, DUSP1, EBI3, ECE1, EFEMP2, EFNA1, EFNB1, EGFL7, ELF3, ENO2, ERO1A, FABP6, FCAMR, FEZ1, FGF18, FKBP10, FN1, FNDC3B, FOXO1, FUCA1, FZD1, FZD8, G0S2, GBP1, GBP2, GDF15, GDNF, GGT1, GJB2, GNAI2, GPR68, GRB10, GREM1, GSDME, HILPDA, HIVEP2, HLA-A, HLA-B, HLA-C, HLA-E, HTRA1, ICAM1, ICAM5, IER3, IFI27, IFI6, IFNAR2, IFNGR2, IGFBP3, IKBKE, IL1R1, IL32, IL4I1, IL6, IL7R, INAVA, INHBA, INSIG2, IRAK2, IRF1, IRF7, ISM1, ITGB8, ITM2B, JAK3, JCAD, JUP, KHDRBS3, KIAA1217, LAMB3, LAMC2, LAPTM5, LCN2, LGALS1, LGALS3, LIPG, LITAF, LOX, LOXL1, LOXL2, LPXN, LRIG1, LRP10, LRRC15, LTBP1, LTBP4, LUM, MAF, MAGED2, MAL, MAML2, MAN2B1, MAP3K8, MEOX2, MGLL, MME, MMP14, MMP2, MMP9, MRC2, MSC, MTMR11, MTSS1, MVD, MVP, N4BP3, NCALD, NEURL3, NFKB1, NFKB2, NFKBIA, NFKBID, NFKBIZ, NID2, NOP53, NR4A3, NRN1, NRP2, NTN1, OAF, OPTN, P2RX4, P4HA2, P4HB, PAG1, PAX8, PBX4, PDZK1IP1, PFKL, PIK3CD, PKN1, PLAT, PLAU, PLD1, PLEKHA1, PLOD2, PLPP3, PLSCR1, PNRC1, POFUT4, POU2F2, PPIF, PPP1R15A, PPP1R1A, PPP1R3B, PRDX5, PRKAG2, PSAP, PTGER2, PTGES, PTGS1, PTGS2, PTX3, PXDN, QPCT, QSOX1, RAB15, RABAC1, RARRES1, RARRES2, RASGRP1, RASSF4, RELB, RGS16, RIPK2, RNF144B, RNF24, RPL13, RPL13A, RPL21, RPS20, RPS9, RRAD, RRAGA, RRAS, RTN4RL2, S100A6, SAA1, SAA2, SAT1, SDC4, SDCBP, SEMA3C, SERPINA1, SERPINB7, SERPINE2, SGPP2, SHOX2, SIGLEC15, SIRPB1, SLAMF8, SLC11A2, SLC1A3, SLC25A37, SLC2A6, SLC39A14, SLC41A2, SLC43A2, SLC7A7, SLCO2B1, SLCO4A1, SLFN5, SMAD3, SMOX, SNX10, SOD2, SPINT1, SPP1, SRC, SRCIN1, SRGN, SRSF5, ST3GAL1, STARD10, STAT5A, STAT6, STC1, SUSD6, SYNPO, TAGLN2, TAPBP, TCEAL9, TFPI2, TGFBI, THBS2, TIFA, TJP2, TMEM132A, TMEM44, TMPRSS2, TMSB10, TNF, TNFAIP2, TNFAIP3, TNFAIP8, TNFRSF10B, TNFRSF11B, TNFRSF14, TNFSF10, TNIP1, TNS1, TPCN1, TPI1, TRAF1, TRIB1, TSKU, TUBA1A, TXNIP, UNC13A, UNC5B, VCAM1, VIM, VNN1, WNT10A, WNT5A, WSB1, WTAP, ZC3H12A, ZEB2, ZFP36, ZMIZ2, ZNF318
Column: jci-134-171294-s017.xlsx-Genes_decreased_in_low_L-2HG-gene

Genes (7): ASNS, PHGDH, PSAT1, SLC1A4, SLC1A5, SLC3A2, SLC7A5
Column: jci-134-171294-s022.xlsx-Figure_1-Figure_1B

Genes (5): ASNS, L2HGDH, PHGDH, PSAT1, PSPH
Column: jci-134-171294-s022.xlsx-Figure_1-Unnamed_14

Paper: PMC11213505
